Gene lists read by software from the paper's tables and supplementary files (Rummagene). Names were converted to human gene symbols, whatever the organism studied; row order is not kept.

Genes (7): NR1I2, BECN1, GPER1, ESR2, ESR1, NR3C2, PRLR
Column: fendo-14-1239502.nxml--Gene
Caption: corrected after SMR analysis, and no relevant genes were related to facial aging ( **Table 4**)  The SMR analysis result of sex hormone-related drug target genesBECN1ESR2GPER1ESR1PRLRNR3C2NR1I2

Paper: PMC10616234
